Paper: PMC12997408
Gene lists read by software from the paper's tables and supplementary files (Rummagene). Names were converted to human gene symbols, whatever the organism studied; row order is not kept.

Column: v1.xml-Table_1-Trans_protein
Genes (10): CD209, BCAM, FAM3D, QSOX2, PXYLP1, CPN2, INIP, STIM1, ASIP, WDR18
